Paper: PMC8753376 (part 2 of 3)
Source: Rummagene, which extracts columns of genes from supplementary tables. Genes are given as human symbols even where the study used another organism, and not in the table's order.

Column: mmc4.xlsx-Genes-all_splicing_categories-All_genes_together_after_removing_duplicates
Caption: database.40 A prominent pattern consistent with the DM1 disease phenotype was apparent (Figure 4D; **Table S13**)  Table S13. List of genes used to generate functionally enriched candidates from the human phenotype database in Figure 4D
Genes (1896): AAMDC, ABCA5, ABCB4, ABCB6, ABCB8, ABCC1, ABCC10, ABCC5, ABCD4, ABCF3, ABHD6, ABI2, ABITRAM, ABR, ABRAXAS1, ACAA1, ACACA, ACACB, ACAD10, ACAD11, ACAD8, ACAD9, ACADVL, ACBD4, ACOT11, ACOT9, ACSS2, ACTB, ACTG1, ACTN1, ACTN4, ACYP2, ADA, ADAM17, ADAM19, ADAMTS10, ADAMTS13, ADAMTS19, ADAMTS6, ADAT1, ADCK2, ADCY3, ADD1, ADGRA3, ADGRB2, ADGRL1, ADHFE1, ADIPOR1, ADNP, ADSS1, AEBP1, AFF1, AFF3, AFG2B, AFMID, AGAP1, AGFG1, AGO4, AGRN, AHDC1, AIRIM, AKAP1, AKAP11, AKAP7, AKAP8L, AKAP9, AKNA, AKR1A1, AKT2, ALAD, ALDH16A1, ALDH3A2, ALG14, ALG8, ALG9, ALKBH2, ALKBH6, ALMS1, ALPK2, ALS2CL, AMMECR1L, AMN1, AMPD2, AMT, ANAPC10, ANAPC16, ANAPC5, ANGPT2, ANGPTL4, ANKHD1, ANKLE2, ANKRD10, ANKRD13D, ANKRD27, ANKRD6, ANO10, ANO8, ANXA3, AP1B1, AP1G1, AP1G2, AP2M1, AP2S1, AP3S1, AP3S2, AP4M1, AP5Z1, APLP1, APLP2, APRT, APTX, ARAP3, AREL1, ARF4, ARGLU1, ARHGAP23, ARHGAP26, ARHGAP33, ARHGAP42, ARHGAP44, ARHGEF10, ARHGEF11, ARHGEF17, ARHGEF40, ARHGEF7, ARHGEF9, ARID1B, ARID3A, ARID3B, ARID4B, ARIH1, ARIH2, ARL1, ARL16, ARL6IP4, ARMCX4, ARPIN-AP3S2, ARRB2, ARSA, ARV1, ASAH1, ASAP3, ASDURF, ASMTL, ASPG, ASPM, ASPSCR1, ATAD1, ATAD2B, ATAT1, ATF7, ATG12, ATG13, ATG16L2, ATG4B, ATG7, ATOSA, ATP11A, ATP11B, ATP11C, ATP13A1, ATP13A3, ATP5MC3, ATP5PB, ATP6V0B, ATRNL1, ATXN2, ATXN3, ATXN7L2, AUP1, AURKB, AVL9, AZI2, AZIN2, B4GALT1, B4GALT3, B4GALT5, B4GALT6, BABAM1, BABAM2, BAG6, BAIAP2, BANP, BAX, BAZ2A, BBS1, BCAT2, BCL7B, BCL9L, BCLAF1, BCO2, BDH2, BECN1, BFAR, BICD1, BIN1, BIRC5, BIRC6, BLTP1, BLTP2, BLVRB, BMP1, BMPER, BNC2, BOC, BPTF, BRAP, BRCA1, BRD8, BRPF1, BRPF3, BRSK1, BRSK2, BSCL2, BSDC1, BTN2A1, BUD13, BUD23, BZW2, C11orf24, C12orf57, C14orf39, C17orf75, C18orf54, C1orf105, C1orf54, C2CD5, C6orf136, C9orf85, CACHD1, CACNA1A, CACNA1C, CALD1, CAMK2B, CAMK2G, CAMSAP2, CANT1, CANX, CAP2, CAPN10, CAPN3, CARD19, CARD8, CARF, CARNMT1, CARS1, CARS2, CASP3, CBFB, CC2D1A, CCAR1, CCBE1, CCDC126, CCDC138, CCDC150, CCDC159, CCDC163, CCDC18, CCDC180, CCDC191, CCDC24, CCDC33, CCDC57, CCDC60, CCDC81, CCDC91, CCDC93, CCHCR1, CCNB1, CCNDBP1, CCNL2, CCNT2, CCNYL1, CCT6A, CD151, CD200, CD40, CD44, CD46, CD99L2, CDAN1, CDC16, CDC34, CDC37, CDC42BPA, CDC42SE1, CDCA3, CDCA7L, CDK10, CDK13, CDK14, CDK18, CDK5RAP2, CDK5RAP3, CDK7, CDKL3, CELF3, CENPC, CENPK, CENPO, CENPT, CEP164, CEP295, CEP41, CEP57, CEP57L1, CEP63, CEP83, CEP97, CERT1, CFAP263, CFAP410, CFL2, CHCHD6, CHD1L, CHD8, CHD9, CHERP, CHFR, CHIC2, CHMP4A, CHN1, CHRNA7, CHTF18, CHTOP, CIART, CIMAP3, CIRBP, CIT, CIZ1, CKAP2, CKAP5, CLASP1, CLASP2, CLCC1, CLCN2, CLCNKA, CLHC1, CLIP1, CLIP4, CLK3, CLN3, CLN6, CLPX, CLYBL, CMTM3, CMTR1, CNIH4, CNOT3, CNTROB, COA1, COG2, COG4, COL11A1, COL13A1, COL25A1, COL26A1, COL4A6, COL5A1, COL6A2, COLEC11, COMMD3, COMMD4, COMTD1, COP1, COPA, COPB2, COPE, COPS3, COPS6, COPZ1, COQ8B, COQ9, CORIN, CPEB1, CPLANE1, CPNE1, CPNE2, CPNE4, CPSF7, CPT1C, CPT2, CPVL, CREB3L4, CROCC, CRTC2, CRYZL1, CS, CSPG5, CTBP2, CTC1, CTNS, CTPS2, CUL5, CUL7, CUX1, CWF19L1, CYFIP1, CYRIB, CYTH1, D2HGDH, DAG1, DALRD3, DAP3, DARS2, DBR1, DBT, DCAF10, DCAF12, DCAF15, DCAF6, DCLRE1C, DCUN1D4, DCXR, DDHD2, DDIT3, DDR1, DDX3X, DDX41, DDX42, DDX50, DDX54, DDX55, DDX56, DECR2, DENND10, DENND1B, DENND6B, DEPDC4, DERL2, DESI2, DET1, DGKZ, DGUOK, DHDDS, DHRS12, DHX30, DHX40, DIABLO, DICER1, DIPK1A, DISC1, DLC1, DLG1, DLST, DMD, DMKN, DMPK, DMTF1, DNAAF11, DNAH14, DNAI3, DNAI4, DNAJC11, DNAJC17, DNAJC19, DNAJC25, DNAJC6, DNAJC8, DNAL4, DNASE1, DNM1, DNM1L, DNMT3A, DOCK6, DONSON, DPH5, DPH7, DPM1, DPP8, DPY19L4, DRC12, DRC8, DRG2, DSN1, DST, DSTYK, DTNA, DTNBP1, DTX3, DTX3L, DUS1L, DUS3L, DUSP5, DVL1, DYM, DYNC2H1, DYNC2I1, DYRK1A, DZIP3, E2F6, EBPL, ECT2, EFHC1, EFR3A, EGFL7, EGFL8, EHBP1, EHMT1, EIF2B4, EIF2S2, EIF3I, EIF4A1, EIF4G1, EIF4H, ELMO2, ELMOD3, ELOC, EME2, EMID1, EML1, EMP3, EMSY, ENAH, ENO1, ENPP2, ENTPD6, EPB41, EPB41L1, EPB41L2, EPB41L3, EPN2, EPS15, ERBB4, ERC1, ERC2, ERCC8, ERG, ERI2, ESPL1, ESRRA, ESRRG, ETFRF1, ETNK2, EVI5L, EWSR1, EXD3, EXOC7, EXOSC10, EXOSC8, EYA1, EZH1, EZH2, FAAH, FAAP20, FAHD2A, FAHD2B, FAM114A2, FAM120B, FAM131B, FAM133B, FAM135A, FAM13A, FAM149A, FAM161A, FAM185A, FAM193A, FAM193B, FAM20A, FAM219B, FAM228B, FAM3A, FAM50A, FAM76B, FAM86B2, FANCE, FARP2, FASTK, FAXDC2, FBH1, FBLIM1, FBN3, FBXL12, FBXO17, FBXW5, FCF1, FDXR, FGF1, FGFR1, FGFR3, FGGY, FIRRM, FKBP1A, FKBP1B, FKBP5, FKBP7, FKTN, FLCN, FLNB, FLOT1, FLOT2, FLYWCH1, FN1, FNBP1, FNDC3B, FOCAD, FOXM1, FOXP1, FOXP4, FPGS, FRMD8, FSD1, FSTL5, FTCD, FUS, FYB2, FZD6, GALE, GALK2, GALNS, GALNT10, GALT, GAPVD1, GATAD2A, GBA2, GCFC2, GCOM1, GEMIN2, GET1-SH3BGR, GET4, GFUS, GGA2, GGA3, GGNBP2, GIGYF2, GIN1, GLCCI1, GLS, GLYR1, GMIP, GNE, GNL3, GOLGA2, GOLGA7, GOLGA8B, GOLT1B, GOPC, GOSR2, GPALPP1, GPHRA, GPR143, GPR155, GPR161, GPRC5C, GPS2, GRAMD2B, GRB10, GRK4, GSAP, GSS, GTF2H2C, GTF2IRD2B, GTF3C1, GTPBP1, GTPBP3, GUCD1, GUCY1A1, GUCY1B1, GUF1, GUSB, GXYLT2, GYG1, GYG2, HARS1, HARS2, HAUS1, HAUS2, HCFC1, HDAC6, HDAC7, HDAC8, HDDC2, HDX, HEATR3, HEATR5A, HECTD1, HELZ, HEMK1, HERPUD1, HERPUD2, HEY1, HHAT, HIVEP1, HM13, HMG20B, HMGCS1, HMGN1, HNRNPA2B1, HNRNPC, HNRNPH1, HNRNPM, HNRNPR, HOOK2, HPS3, HPS4, HPS5, HSDL2, HSF2BP, HSPA12A, HSPBP1, HTT, HUWE1, ICA1, ICA1L, ICE2, IDH3A, IFI27L1, IFI35, IFI6, IFT22, IFT80, IGF2BP2, IGF2BP3, IGFLR1, IKBKB, IKBKE, IL11RA, IL17RB, IL17RC, IL17RD, IL32, IL6R, ILK, ILKAP, IMMP1L, IMP4, INCA1, INO80, INO80E, INPP4A, INPP5F, INTS14, INTS3, INTS8, INTS9, IPO13, IPO4, IQCE, IQCH, IQCK, IQGAP3, IRF2BP2, ITCH, ITFG1, ITFG2, ITPRID2, IWS1, JADE2, JMJD1C, JMJD8, KANK4, KANSL1, KANSL1L, KANSL2, KANSL3, KAT6A, KATNB1, KATNIP, KBTBD2, KCNG1, KCTD15, KCTD17, KCTD18, KCTD20, KCTD3, KDM1B, KDM3B, KDM4C, KDM5C, KDM6A, KDM6B, KDM7A, KHDC4, KHDRBS3, KHNYN, KIAA0319L, KIAA1191, KIAA1958, KIF13A, KIF13B, KIF16B, KIF21A, KLC2, KLHDC9, KLHL2, KLHL8, KMT2D, KNTC1, KRIT1, L3MBTL1, L3MBTL2, LARP4, LARP7, LAS1L, LCN12, LDB3, LDLRAD4, LEPROT, LETM2, LETMD1, LHFPL1, LIAS, LIG1, LIMA1, LIMCH1, LIN37, LIN54, LIN7A, LLGL1, LLGL2, LMBR1, LMCD1, LMLN, LMNA, LNX2, LOC102724594, LOXL1, LOXL3, LPIN3, LRCH4, LRIF1, LRRC1, LRRC45, LRRFIP2, LRSAM1, LSM14B, LSS, LTBP1, LUC7L, LUC7L3, LYPLAL1, LYRM1, LZTR1, MAGI2, MAN2A2, MAN2C1, MAP3K10, MAP3K12, MAP4, MAP4K2, MAP9, MAPDA, MAPK10, MAPK7, MAPK8, MAPK8IP3, MAPKAP1, MAPKBP1, MAPRE3, MARF1, MARK1, MARK2, MARK3, MASP1, MAST2, MAU2, MBD1, MBD5, MBNL2, MBOAT2, MBTD1, MCM8, MCRIP2, MDH1B, MDM4, MDP1, MEAF6, MECOM, MED12L, MED16, MED23, MED24, MEF2A, MEIS3, METTL1, METTL17, METTL23, METTL26, METTL2B, METTL4, METTL5, MFAP2, MFF, MFHAS1, MFSD8, MGME1, MGRN1, MIB2, MICAL1, MICAL2, MICALL2, MICU3, MIER1, MIER3, MIIP, MINDY3, MIPOL1, MIS18BP1, MKLN1, MKNK1, MKS1, MLH1, MLLT10, MLX, MME, MMS19, MND1, MON2, MORF4L2, MOSPD3, MPDU1, MPHOSPH6, MPHOSPH8, MPHOSPH9, MPRIP, MPV17, MRE11, MRI1, MROH8, MRPL11, MRPL48, MRPL52, MRRF, MSH5, MSMO1, MSRB3, MST1, MSTO1, MTA3, MTCH1, MTCL1, MTERF4, MTF2, MTFP1, MTHFSD, MTMR1, MTMR12, MTMR14, MTMR6, MTRF1L, MTSS2, MUC1, MUTYH, MVK, MYBPC3, MYL6, MYO15B, MYO19, MYO1B, MYO6, MYO9B, MYOCD, MYRF, MZF1, NAA10, NAA16, NAA35, NAA50, NAA60, NAB2, NACA, NAGK, NAGPA, NAPB, NAPRT, NARS2, NASP, NAT9, NAV1, NAV2, NBEAL2, NBPF1, NBPF12, NBPF15, NBPF8, NBPF9, NBR1, NCAM1, NCOR1, NCOR2, NDRG2, NDUFAF2, NDUFAF5, NDUFAF6, NEBL, NECAP1, NEDD4L, NEIL1, NEK3, NEK7, NELFCD, NELFE, NEMF, NENF, NETO2, NEURL4, NFATC1, NFATC3, NFRKB, NINL, NIP7, NIPBL, NKIRAS2, NKTR, NME4, NOC2L, NOLC1, NONO, NOP2, NOS1AP, NOSIP, NOTCH2, NPC1, NPEPPS, NPHP1, NPRL2, NQO1, NQO2, NR1H2, NR1H3, NR2C1, NR2C2, NRBP2, NRG3, NSD2, NSD3, NSFL1C, NSUN3, NT5C, NTAN1, NUBP1, NUCB2, NUDT1, NUDT13, NUDT4, NUDT5, NUDT8, NUMA1, NUP107, NUP214, NUP42, NUP50, NUP54, NUP85, NUP88, NUSAP1, NVL, NXF1, OBSCN, OBSL1, OCEL1, OCIAD1, OCIAD2, ODF2, OGA, OGDH, OGDHL, OGFOD1, OGG1, OMA1, OPN3, OSGEPL1, OVGP1, PAAF1, PABPC1L, PABPC4, PACRGL, PACS2, PACSIN3, PAIP1, PALM, PALM2AKAP2, PARD3, PARD6G, PARG, PARL, PARN, PARP2, PARP8, PARPBP, PASK, PBRM1, PCBP4, PCCB, PCDH17, PCDH18, PCDH7, PCED1A, PCGF1, PDE4DIP, PDGFC, PDIA4, PDK1, PDLIM5, PDPR, PDXDC1, PELI3, PER3, PES1, PEX2, PEX5, PEX7, PFDN5, PFDN6, PFKL, PGGHG, PGM3, PHC1, PHF1, PHF12, PHF20, PHF20L1, PHF21A, PHF21B, PHF23, PHF3, PHF6, PHGDH, PHKA2, PHKG2, PHLPP2, PHRF1, PHYHD1, PHYKPL, PI4KA, PI4KB, PICALM, PICK1, PIDD1, PIF1, PIGF, PIGG, PIGK, PIGQ, PIGT, PILRB, PIN4, PIP4K2C, PIP5K1A, PIP5K1B, PITPNA, PITPNM1, PKMYT1, PKP2, PKP4, PLA2G15, PLAGL1, PLCB2, PLD3, PLEC, PLEKHA5, PLEKHA8, PLOD2, PLPPR2, PLXNB1, PMF1, PNCK, PNISR, PNKD, PNKP, PNPLA8, PNPT1, PNRC2, POGK, POGZ, POLD1, POLDIP3, POLG, POLH, POLL, POLM, POLQ, POLR1C, POLR2D, POLR2G, POLR3GL, POM121, POMT1, POP5, PORCN, POSTN, POU6F2, PPARGC1A, PPFIA1, PPFIA4, PPHLN1, PPIG, PPIL2, PPIL3, PPOX, PPP1R11, PPP1R12A, PPP1R12B, PPP1R21, PPP1R3F, PPP1R7, PPP2R3C, PPP4C, PPP4R1, PPP4R2, PPP6R2, PPP6R3, PPWD1, PQBP1, PRDM10, PRDM2, PRELID1, PRKAB2, PRKAG1, PRMT1, PRMT3, PRMT5, PRMT7, PROSER1, PROSER3, PRP4K, PRPF31, PRPF39, PRPS2, PRR5, PRRC2A, PRRC2B, PRRG1, PRUNE1, PSAP, PSMA3, PSMA4, PSMD6, PSME2, PSME3IP1, PSPH, PSRC1, PTCD3, PTER, PTGES3L-AARSD1, PTH1R, PTK2, PTK2B, PTMS, PTOV1, PTPA, PTPN13, PUM2, PUS7, PXK, PXN, PYCR1, PYM1, PYROXD1, PYROXD2, QKI, QPCTL, QPRT, QRICH2, QSER1, QTMAN, R3HDM1, R3HDM2, RAB11FIP5, RAB15, RAB17, RAB34, RAB40B, RAB6A, RAB8B, RABGAP1, RABL2B, RABL6, RAC1, RAD1, RAD23B, RAD51C, RAD51D, RAD9A, RALYL, RANBP10, RAP1GAP, RARS2, RASAL2, RASGEF1B, RASSF4, RB1CC1, RBBP7, RBCK1, RBM10, RBM12B, RBM23, RBM3, RBM33, RBM38, RBM39, RBM41, RBM47, RBM5, RBM6, RBMS2, RBMS3, RBPMS, RBX1, RCE1, RDH13, RECK, REEP2, RELA, RENBP, RETSAT, REV1, REX1BD, RFC1, RFESD, RFT1, RGL3, RGS9, RHBDD1, RHBDF1, RHNO1, RHOC, RHOT2, RIDA, RIMKLB, RIPK1, RIPOR1, RMC1, RMP64, RNF10, RNF130, RNF146, RNF167, RNF2, RNF220, RNF4, RNF44, RNPC3, RNPEP, RO60, RPAIN, RPAP1, RPL10, RPL10A, RPL17, RPL21, RPL27A, RPP21, RPRD2, RPS16, RPS24, RPS5, RPS6KB2, RPUSD1, RRP12, RSPH3, RSRC2, RSRP1, RTKN, RUFY2, RUFY3, RUSC1, RWDD3, RYK, RYR2, SAMD11, SAP130, SAT2, SAXO4, SAXO6, SBNO1, SCAF11, SCAF8, SCAP, SCFD1, SCG5, SCHIP1, SCMH1, SCYL3, SDAD1, SDHA, SDR39U1, SEC16A, SEC16B, SEC24B, SEC31B, SECISBP2, SELENBP1, SEMA3B, SEMA6C, SEMA6D, SENP2, SENP3, SENP7, SERAC1, SERF2, SERGEF, SF1, SF3B1, SF3B3, SFPQ, SFSWAP, SFXN2, SGCE, SGSM3, SH3BP2, SH3RF2, SH3YL1, SHBG, SHF, SHFL, SHISA5, SHKBP1, SHROOM1, SIPA1L1, SIRAL1, SIRAL2, SLC11A2, SLC12A7, SLC12A9, SLC18B1, SLC20A2, SLC22A5, SLC25A19, SLC25A22, SLC25A3, SLC25A30, SLC25A33, SLC25A39, SLC29A2, SLC29A3, SLC2A11, SLC30A6, SLC35B1, SLC35D2, SLC35G1, SLC37A3, SLC38A9, SLC39A3, SLC39A9, SLC3A2, SLC41A3, SLC43A3, SLC44A2, SLC44A3, SLC4A7, SLC6A2, SLC75A1, SLC7A2, SLC7A6, SLC9A8, SLFN13, SLMAP, SLTM, SLX9, SMARCAD1, SMARCC2, SMARCD2, SMG6, SMG7, SMN2, SMPD4, SMURF2, SMYD5, SNAP23, SNRNP40, SNRPN, SNX3, SNX5, SOBP, SOD2, SORBS1, SORBS2, SOS2, SOX5, SP3, SPAG5, SPATA18, SPATS2L, SPEG, SPG7, SPIDR, SPP1, SPPL2A, SPRING1, SPRYD3, SPTAN1, SREK1, SRGAP2C, SRRM1, SRRM2, SRRT, SRSF1, SRSF11, SRSF4, SSBP2, SSBP3, SSBP4, ST3GAL3, ST3GAL4, ST3GAL5, ST3GAL6, ST6GAL1, ST7, ST7L, STAMBP, STARD3, STAT2, STAU2, STIL, STIM2, STK25, STK26, STK33, STK38L, STOX1, STPG1, STRADA, STRIP1, STRIP2, STUB1, STX16, STXBP2, STYXL1, SUGP2, SULF1, SULF2, SULT1A2, SUMF2, SUN1, SUPT20H, SUPT7L, SVIL, SYCP2L, SYMPK, SYNE1, SYNRG, SYTL3, SYVN1, SZT2, TAB2, TADA2A, TAF1, TAF1A, TAF1D, TAFA2, TAMALIN, TANC2, TAOK1, TAPT1, TARBP1, TARDBP, TARS2, TARS3, TAX1BP1, TBC1D14, TBC1D16, TBC1D22B, TBC1D5, TBC1D7, TBL1XR1, TCAIM, TCEA1, TCEA2, TCEAL9, TCF20, TCF3, TCF4, TCIRG1, TCOF1, TCTN1, TECRL, TENM3, TENT2, TEX9, TFDP1, TFDP2, TFG, TFPI, TGFBR1, TGFBR3, TGIF2, THADA, THAP6, THBS3, THOC1, THOC2, THUMPD3, TIAL1, TIMELESS, TIMM23B, TJAP1, TK2, TKFC, TLE2, TLE3, TLK2, TM6SF2, TMA16, TMC6, TMCC1, TMCO6, TMED2, TMED5, TMEM106C, TMEM119, TMEM120A, TMEM126B, TMEM138, TMEM143, TMEM144, TMEM14B, TMEM161A, TMEM164, TMEM214, TMEM216, TMEM218, TMEM234, TMEM245, TMEM25, TMEM259, TMEM263, TMEM43, TMEM50B, TMEM51, TMEM63B, TMEM8B, TMEM94, TMEM98, TMF1, TMTC4, TNC, TNFRSF19, TNIP1, TNNT1, TNNT2, TNRC6A, TNS1, TNS3, TOM1, TOM1L2, TOP2B, TOP3B, TOP6BL, TOX4, TP53BP1, TP53BP2, TP53I11, TP53I13, TPM1, TPM2, TPM4, TPP2, TPRKB, TRA2A, TRAK2, TRAPPC13, TRAPPC2L, TRAPPC6B, TRAPPC9, TRERF1, TRIM24, TRIM54, TRIM66, TRIP6, TRIT1, TRMT1, TRMT13, TRMT2B, TRMU, TROAP, TRPM7, TRPS1, TRPT1, TRRAP, TSC1, TSC2, TSEN15, TSEN2, TSFM, TSLIG1, TSNAXIP1, TSPAN17, TSPAN2, TSPAN4, TSPOAP1, TTC13, TTC14, TTC19, TTC31, TTC7B, TTI1, TTK, TTL, TTLL3, TTLL4, TTN, TUBB6, TUT4, TVP23C-CDRT4, TWF1, TXLNA, TXNDC11, TYK2, U2AF1L4, UBA2, UBA5, UBA52, UBAP2, UBE2F, UBE2J2, UBE2L3, UBE2O, UBE2T, UBL5, UBP1, UBR4, UBXN1, UBXN11, UCKL1, UGDH, ULK1, ULK3, UMPS, UNC13B, UPF3A, UQCC1, UQCC6, URM1, UROD, UROS, USF2, USP1, USP11, USP22, USP25, USP28, USP33, USP39, USP40, USP47, USP49, USP5, USP53, USP54, USP8, UXS1, VAC14, VAPB, VARS1, VCAM1, VEGFA, VEGFB, VEZT, VILL, VMP1, VPS13D, VPS28, VPS29, VPS52, VPS54, WASF1, WASF3, WASHC2A, WASHC2C, WASHC3, WASHC4, WASHC5, WBP1, WDR13, WDR27, WDR31, WDR33, WDR35, WDR45, WDR45B, WDR46, WDR47, WDR55, WDR59, WDR73, WDR82, WDR83, WDSUB1, WDTC1, WHAMM, WHR1, WNT2, WRAP73, WTAP, WWC2, XIRP1, XPO1, XPO6, XRCC2, XRRA1, YAF2, YAP1, YEATS2, YIPF4, YIPF5, ZBED11, ZBED3, ZBTB44, ZBTB49, ZC3H11A, ZC3H13, ZC3H14, ZC3H18, ZC3HC1, ZCCHC10, ZCCHC7, ZDHHC11, ZDHHC13, ZDHHC16, ZDHHC20, ZDHHC4, ZFAND1, ZFAND2B, ZFAND4, ZFP90, ZFPL1, ZFX, ZFYVE27, ZHX3, ZIK1, ZKSCAN7, ZMAT1, ZMYM5, ZMYND8, ZNF12, ZNF138, ZNF140, ZNF146, ZNF160, ZNF180, ZNF185, ZNF195, ZNF213, ZNF214, ZNF225, ZNF232, ZNF248, ZNF250, ZNF263, ZNF266, ZNF276, ZNF28, ZNF283, ZNF302, ZNF320, ZNF322, ZNF334, ZNF362, ZNF384, ZNF385A, ZNF410, ZNF415, ZNF43, ZNF44, ZNF442, ZNF461, ZNF462, ZNF484, ZNF493, ZNF512, ZNF517, ZNF530, ZNF544, ZNF561, ZNF562, ZNF568, ZNF577, ZNF589, ZNF595, ZNF608, ZNF610, ZNF613, ZNF618, ZNF654, ZNF678, ZNF687, ZNF691, ZNF692, ZNF7, ZNF711, ZNF740, ZNF75D, ZNF764, ZNF791, ZNF821, ZNF845, ZNF85, ZNF90, ZNG1B, ZRANB3, ZSCAN25, ZSCAN26, ZSCAN32, ZSWIM8, ZWINT

Column: mmc5.xlsx-SE_FDR_0_050_p_0_001_no_duplic-Unnamed_25; mmc5.xlsx-SE_Heat_Map_no_dupl_Z_score_cal-Unnamed_0
Caption: genes were plotted as heatmaps based on their Z scores (Figure 4E; Figure S8; **Tables S14**)  Table S14. Values for heatmap plot for splicing category SE
Genes (733): AAMDC, ABCB6, ABCC1, ABCC5, ABCD4, ABHD6, ABITRAM, ABRAXAS1, ACAA1, ACACB, ACAD10, ACOT9, ACSS2, ACTB, ACTG1, ACTN1, ADAMTS13, ADAMTS6, ADD1, ADGRB2, ADHFE1, ADIPOR1, ADNP, AFMID, AKAP11, AKT2, ALDH3A2, ALG8, ALKBH2, ALMS1, AMN1, AMPD2, ANAPC10, ANAPC16, ANGPT2, ANGPTL4, ANKLE2, ANKRD13D, ANKRD6, ANO10, ANO8, AP1B1, AP1G1, AP2M1, APLP1, APLP2, APTX, ARGLU1, ARHGAP23, ARHGAP26, ARHGEF10, ARHGEF9, ARID4B, ARIH1, ARSA, ASMTL, ASPM, ATG12, ATG13, ATP11B, ATP11C, ATXN7L2, AURKB, AVL9, AZIN2, BABAM1, BABAM2, BAIAP2, BBS1, BCAT2, BCL7B, BCL9L, BFAR, BIRC5, BIRC6, BOC, BPTF, BRPF1, BRSK1, BRSK2, C14orf39, C1orf105, C1orf54, C2CD5, CACNA1C, CAMK2G, CANT1, CAPN10, CAPN3, CARF, CARNMT1, CARS2, CCAR1, CCDC126, CCDC138, CCDC191, CCDC33, CCDC57, CCDC81, CCNT2, CD44, CD46, CD99L2, CDAN1, CDC42SE1, CDK7, CDKL3, CENPK, CEP57L1, CFAP410, CHD1L, CHD8, CHD9, CHFR, CHN1, CHTF18, CKAP2, CKAP5, CLASP1, CLHC1, CLIP1, CLYBL, CNIH4, COA1, COL11A1, COL25A1, COL26A1, COL4A6, COLEC11, COP1, COPB2, COPE, COQ8B, COQ9, CPLANE1, CPNE1, CPNE4, CPVL, CROCC, CRTC2, CUL5, CUL7, CYRIB, DAG1, DCAF10, DCAF6, DCLRE1C, DCUN1D4, DDR1, DDX41, DDX42, DECR2, DENND1B, DENND6B, DEPDC4, DGUOK, DHX30, DICER1, DLC1, DLG1, DLST, DMD, DMKN, DNAAF11, DNAI3, DNAI4, DNAJC25, DNAJC6, DNAJC8, DNM1L, DNMT3A, DPH5, DPM1, DPP8, DRC8, DSN1, DST, DSTYK, DTNA, DVL1, DYRK1A, E2F6, EBPL, ECT2, EGFL7, EHBP1, EIF3I, EIF4H, ELMO2, ELOC, EML1, EMP3, ENO1, EPB41, EPB41L1, ERBB4, ERC1, ERC2, ERCC8, ERI2, ETNK2, EVI5L, EWSR1, FAAP20, FAHD2A, FAHD2B, FAM149A, FAM193A, FAM228B, FAM86B2, FBH1, FBN3, FGF1, FGFR1, FIRRM, FKBP1B, FKBP7, FKTN, FN1, FOCAD, FOXP1, FOXP4, FPGS, FYB2, GALK2, GALNS, GAPVD1, GATAD2A, GCFC2, GEMIN2, GGA3, GGNBP2, GIN1, GLCCI1, GLS, GLYR1, GNE, GOPC, GPALPP1, GPR155, GRB10, GRK4, GTF2H2C, GTPBP1, GUCY1A1, GUF1, GUSB, GXYLT2, GYG1, HDAC8, HECTD1, HERPUD2, HIVEP1, HM13, HMGCS1, HMGN1, HNRNPA2B1, HPS4, HPS5, HSPA12A, ICA1, IDH3A, IFI27L1, IFT80, IKBKE, IL6R, INPP5F, INTS14, INTS8, IQCE, IQCH, IWS1, JADE2, JMJD1C, KANK4, KANSL1, KATNIP, KCNG1, KCTD15, KCTD17, KCTD20, KCTD3, KDM3B, KDM6A, KDM7A, KHDRBS3, KIF13A, KIF21A, KLHL8, KRIT1, L3MBTL1, L3MBTL2, LARP7, LCN12, LDB3, LEPROT, LETM2, LETMD1, LHFPL1, LLGL1, LMBR1, LMCD1, LMLN, LNX2, LOC102724594, LOXL1, LOXL3, LRIF1, LRRC1, LRRFIP2, LRSAM1, LUC7L, LYPLAL1, LYRM1, MAN2A2, MAP3K10, MAP4K2, MAPDA, MAPK10, MAPK7, MARCHF7, MARK3, MBNL2, MBTD1, MDM4, MEAF6, MED12L, MED16, MEF2A, METTL1, METTL26, METTL4, MFHAS1, MFSD8, MICAL1, MICU3, MIER3, MIIP, MIPOL1, MIS18BP1, MKNK1, MME, MMS19, MND1, MON2, MPHOSPH9, MPRIP, MPV17, MRI1, MSMO1, MSRB3, MTCL1, MTHFSD, MTMR1, MTMR12, MTMR6, MTSS2, MYL6, MYO15B, MYO1B, MYO6, MYOCD, MZF1, NAA16, NAB2, NACA, NARS2, NASP, NAV1, NAV2, NBEAL2, NBPF12, NBPF15, NBR1, NCOR2, NEBL, NEDD4L, NEK3, NEK7, NENF, NIP7, NOTCH2, NPRL2, NQO1, NQO2, NR1H3, NR2C2, NRG3, NUBP1, NUMA1, NUP107, NUP42, OBSCN, OBSL1, OCEL1, OGDH, OGDHL, OGG1, PABPC1L, PABPC4, PACRGL, PALM, PARD6G, PARG, PARL, PARP2, PARP8, PBRM1, PCDH17, PCDH18, PCDH7, PCED1A, PDLIM5, PDPR, PELI3, PEX2, PFDN6, PGM3, PHC1, PHF12, PHF21A, PHF21B, PHF3, PHF6, PHKA2, PIGQ, PIN4, PIP5K1A, PIP5K1B, PITPNA, PKP2, PLD3, PLEKHA8, PLOD2, PMF1, PNKD, PNKP, PNPLA8, POGK, POLDIP3, POLL, POLM, POLQ, POLR2D, POM121, POP5, POSTN, POU6F2, PPFIA1, PPHLN1, PPIL3, PPP1R11, PPP1R12B, PPP1R3F, PPWD1, PRDM2, PRKAB2, PRMT3, PROSER1, PRRG1, PSMA4, PSMD6, PSME3IP1, PSPH, PTER, PTPA, PXK, PYM1, QPRT, R3HDM2, RAB11FIP5, RAB40B, RAB8B, RAC1, RAD23B, RALYL, RASSF4, RB1CC1, RBM10, RBM12B, RBM23, RBM38, RBM41, RBX1, RETSAT, REX1BD, RFESD, RFT1, RHBDD1, RHNO1, RIDA, RIMKLB, RNF10, RNF130, RNF2, RO60, RPAIN, RPRD2, RPS24, RPS5, RSRC2, RUFY3, RWDD3, RYR2, SARS1, SCAF8, SCAP, SCFD1, SCYL3, SELENBP1, SEMA6C, SEMA6D, SENP3, SENP7, SERAC1, SERGEF, SF3B1, SFSWAP, SFXN2, SH3YL1, SIPA1L1, SIRAL2, SLC12A7, SLC12A9, SLC18B1, SLC20A2, SLC25A30, SLC25A33, SLC29A2, SLC30A6, SLC35G1, SLC37A3, SLC38A9, SLC39A9, SLC7A2, SLC7A6, SLC9A8, SLFN13, SMARCC2, SMG7, SMN2, SMURF2, SNRPN, SOBP, SORBS1, SOX5, SP3, SPEG, SPG7, SPIDR, SPP1, SPRING1, SPTAN1, SRRM2, SRRT, SRSF1, SRSF11, SRSF4, ST3GAL6, ST7, STAMBP, STIM2, STK33, STK38L, STPG1, STRIP2, STX16, SUGP2, SULF1, SULT1A2, SUMF2, SUPT20H, SYCP2L, SYNE1, SYNRG, TADA2A, TAF1D, TAFA2, TANC2, TARBP1, TARS2, TBC1D14, TBC1D22B, TBC1D5, TBL1XR1, TCEA2, TCEAL9, TCF20, TCF4, TCOF1, TCTN1, TECRL, TENM3, TENT2, TFPI, TGIF2, THAP6, THOC2, THUMPD3, TIMM23B, TK2, TKFC, TLE2, TLK2, TM6SF2, TMA16, TMC6, TMCC1, TMED2, TMEM119, TMEM126B, TMEM144, TMEM14B, TMEM218, TMEM259, TMEM263, TMEM43, TMEM51, TMEM63B, TMEM8B, TNC, TNFRSF19, TNNT2, TOP6BL, TP53I11, TPM1, TPM4, TRAK2, TRAPPC13, TRMT2B, TRPS1, TSC2, TSEN2, TSFM, TSLIG1, TSNAXIP1, TSPAN17, TSPOAP1, TTI1, TTL, TUBB6, TUT4, TVP23C-CDRT4, TWF1, TYK2, U2AF1L4, UBA52, UBE2L3, UBP1, UBR4, UBXN11, UCKL1, ULK1, UMPS, UNC13B, UPF3A, UQCC1, UROS, USP22, USP28, USP33, USP39, USP47, USP49, USP54, USP8, UXS1, VPS13D, VPS29, VPS54, WASHC2A, WASHC2C, WASHC5, WDR33, WDR82, WRAP73, XIRP1, XPO1, XPO6, XRCC2, XRRA1, YEATS2, ZBED11, ZBED3, ZBTB49, ZC3H11A, ZC3H13, ZC3H18, ZCCHC10, ZDHHC13, ZFAND4, ZFX, ZIK1, ZMYM5, ZNF138, ZNF146, ZNF160, ZNF185, ZNF195, ZNF214, ZNF225, ZNF232, ZNF263, ZNF28, ZNF283, ZNF320, ZNF362, ZNF385A, ZNF43, ZNF44, ZNF442, ZNF484, ZNF493, ZNF517, ZNF530, ZNF544, ZNF589, ZNF595, ZNF613, ZNF618, ZNF678, ZNF691, ZNF711, ZNF75D, ZNF791, ZNF821, ZNF845, ZNF85, ZNG1B, ZSCAN25, ZSCAN32, ZSWIM8, ZZZ3

Column: mmc5.xlsx-SE_FDR_0_050_p_0_001_no_duplic-Unnamed_26; mmc5.xlsx-SE_Heat_Map_no_dupl_Z_score_cal-Unnamed_1; mmc5.xlsx-SE_Heat_Map_no_dupl_Z_score_cal-Unnamed_14
Caption: genes were plotted as heatmaps based on their Z scores (Figure 4E; Figure S8; **Tables S14**)  Table S14. Values for heatmap plot for splicing category SE
Genes (730): AAMDC, ABCB6, ABCC1, ABCC5, ABCD4, ABHD6, ABITRAM, ABRAXAS1, ACAA1, ACACB, ACAD10, ACOT9, ACSS2, ACTB, ACTG1, ACTN1, ADAMTS13, ADAMTS6, ADD1, ADGRB2, ADHFE1, ADIPOR1, ADNP, AFMID, AKAP11, AKT2, ALDH3A2, ALG8, ALKBH2, ALMS1, AMN1, AMPD2, ANAPC10, ANAPC16, ANGPT2, ANGPTL4, ANKLE2, ANKRD13D, ANKRD6, ANO10, ANO8, AP1B1, AP1G1, AP2M1, APLP1, APLP2, APTX, ARGLU1, ARHGAP23, ARHGAP26, ARHGEF10, ARHGEF9, ARID4B, ARIH1, ARSA, ASMTL, ASPM, ATG12, ATG13, ATP11B, ATP11C, ATXN7L2, AURKB, AVL9, AZIN2, BABAM1, BABAM2, BAIAP2, BBS1, BCAT2, BCL7B, BCL9L, BFAR, BIRC5, BIRC6, BOC, BPTF, BRPF1, BRSK1, BRSK2, C14orf39, C1orf105, C1orf54, C2CD5, CACNA1C, CAMK2G, CANT1, CAPN10, CAPN3, CARF, CARNMT1, CARS2, CCAR1, CCDC126, CCDC138, CCDC191, CCDC33, CCDC57, CCDC81, CCNT2, CD44, CD46, CD99L2, CDAN1, CDC42SE1, CDK7, CDKL3, CENPK, CEP57L1, CFAP410, CHD1L, CHD8, CHD9, CHFR, CHN1, CHTF18, CKAP2, CKAP5, CLASP1, CLHC1, CLIP1, CLYBL, CNIH4, COA1, COL11A1, COL25A1, COL26A1, COL4A6, COLEC11, COP1, COPB2, COPE, COQ8B, COQ9, CPLANE1, CPNE1, CPNE4, CPVL, CROCC, CRTC2, CUL5, CUL7, CYRIB, DAG1, DCAF10, DCAF6, DCLRE1C, DCUN1D4, DDR1, DDX41, DDX42, DECR2, DENND1B, DENND6B, DEPDC4, DGUOK, DHX30, DICER1, DLC1, DLG1, DLST, DMD, DMKN, DNAAF11, DNAI3, DNAI4, DNAJC25, DNAJC6, DNAJC8, DNM1L, DNMT3A, DPH5, DPM1, DPP8, DRC8, DSN1, DST, DSTYK, DTNA, DVL1, DYRK1A, E2F6, EBPL, ECT2, EGFL7, EHBP1, EIF3I, EIF4H, ELMO2, ELOC, EML1, EMP3, ENO1, EPB41, EPB41L1, ERBB4, ERC1, ERC2, ERCC8, ERI2, ETNK2, EVI5L, EWSR1, FAAP20, FAHD2A, FAHD2B, FAM149A, FAM193A, FAM228B, FAM86B2, FBH1, FBN3, FGF1, FGFR1, FIRRM, FKBP1B, FKBP7, FKTN, FN1, FOCAD, FOXP1, FOXP4, FPGS, FYB2, GALK2, GALNS, GAPVD1, GATAD2A, GCFC2, GEMIN2, GGA3, GGNBP2, GIN1, GLCCI1, GLS, GLYR1, GNE, GOPC, GPALPP1, GPR155, GRB10, GRK4, GTF2H2C, GTPBP1, GUCY1A1, GUF1, GUSB, GXYLT2, GYG1, HDAC8, HECTD1, HERPUD2, HIVEP1, HM13, HMGCS1, HMGN1, HNRNPA2B1, HPS4, HPS5, HSPA12A, ICA1, IDH3A, IFI27L1, IFT80, IKBKE, IL6R, INPP5F, INTS14, INTS8, IQCE, IQCH, IWS1, JADE2, JMJD1C, KANK4, KANSL1, KATNIP, KCNG1, KCTD15, KCTD17, KCTD20, KCTD3, KDM3B, KDM6A, KDM7A, KHDRBS3, KIF13A, KIF21A, KLHL8, KRIT1, L3MBTL1, L3MBTL2, LARP7, LCN12, LDB3, LEPROT, LETM2, LETMD1, LHFPL1, LLGL1, LMBR1, LMCD1, LMLN, LNX2, LOC102724594, LOXL1, LOXL3, LRIF1, LRRC1, LRRFIP2, LRSAM1, LUC7L, LYPLAL1, LYRM1, MAN2A2, MAP3K10, MAP4K2, MAPDA, MAPK10, MAPK7, MARK3, MBNL2, MBTD1, MDM4, MEAF6, MED12L, MED16, MEF2A, METTL1, METTL26, METTL4, MFHAS1, MFSD8, MICAL1, MICU3, MIER3, MIIP, MIPOL1, MIS18BP1, MKNK1, MME, MMS19, MND1, MON2, MPHOSPH9, MPRIP, MPV17, MRI1, MSMO1, MSRB3, MTCL1, MTHFSD, MTMR1, MTMR12, MTMR6, MTSS2, MYL6, MYO15B, MYO1B, MYO6, MYOCD, MZF1, NAA16, NAB2, NACA, NARS2, NASP, NAV1, NAV2, NBEAL2, NBPF12, NBPF15, NBR1, NCOR2, NEBL, NEDD4L, NEK3, NEK7, NENF, NIP7, NOTCH2, NPRL2, NQO1, NQO2, NR1H3, NR2C2, NRG3, NUBP1, NUMA1, NUP107, NUP42, OBSCN, OBSL1, OCEL1, OGDH, OGDHL, OGG1, PABPC1L, PABPC4, PACRGL, PALM, PARD6G, PARG, PARL, PARP2, PARP8, PBRM1, PCDH17, PCDH18, PCDH7, PCED1A, PDLIM5, PDPR, PELI3, PEX2, PFDN6, PGM3, PHC1, PHF12, PHF21A, PHF21B, PHF3, PHF6, PHKA2, PIGQ, PIN4, PIP5K1A, PIP5K1B, PITPNA, PKP2, PLD3, PLEKHA8, PLOD2, PMF1, PNKD, PNKP, PNPLA8, POGK, POLDIP3, POLL, POLM, POLQ, POLR2D, POM121, POP5, POSTN, POU6F2, PPFIA1, PPHLN1, PPIL3, PPP1R11, PPP1R12B, PPP1R3F, PPWD1, PRDM2, PRKAB2, PRMT3, PROSER1, PRRG1, PSMA4, PSMD6, PSME3IP1, PSPH, PTER, PTPA, PXK, PYM1, QPRT, R3HDM2, RAB11FIP5, RAB40B, RAB8B, RAC1, RAD23B, RALYL, RASSF4, RB1CC1, RBM10, RBM12B, RBM23, RBM38, RBM41, RBX1, RETSAT, REX1BD, RFESD, RFT1, RHBDD1, RHNO1, RIDA, RIMKLB, RNF10, RNF130, RNF2, RO60, RPAIN, RPRD2, RPS24, RPS5, RSRC2, RUFY3, RWDD3, RYR2, SCAF8, SCAP, SCFD1, SCYL3, SELENBP1, SEMA6C, SEMA6D, SENP3, SENP7, SERAC1, SERGEF, SF3B1, SFSWAP, SFXN2, SH3YL1, SIPA1L1, SIRAL2, SLC12A7, SLC12A9, SLC18B1, SLC20A2, SLC25A30, SLC25A33, SLC29A2, SLC30A6, SLC35G1, SLC37A3, SLC38A9, SLC39A9, SLC7A2, SLC7A6, SLC9A8, SLFN13, SMARCC2, SMG7, SMN2, SMURF2, SNRPN, SOBP, SORBS1, SOX5, SP3, SPEG, SPG7, SPIDR, SPP1, SPRING1, SPTAN1, SRRM2, SRRT, SRSF1, SRSF11, SRSF4, ST3GAL6, ST7, STAMBP, STIM2, STK33, STK38L, STPG1, STRIP2, STX16, SUGP2, SULF1, SULT1A2, SUMF2, SUPT20H, SYCP2L, SYNE1, SYNRG, TADA2A, TAF1D, TAFA2, TANC2, TARBP1, TARS2, TBC1D14, TBC1D22B, TBC1D5, TBL1XR1, TCEA2, TCEAL9, TCF20, TCF4, TCOF1, TCTN1, TECRL, TENM3, TENT2, TFPI, TGIF2, THAP6, THOC2, THUMPD3, TIMM23B, TK2, TKFC, TLE2, TLK2, TM6SF2, TMA16, TMC6, TMCC1, TMED2, TMEM119, TMEM126B, TMEM144, TMEM14B, TMEM218, TMEM259, TMEM263, TMEM43, TMEM51, TMEM63B, TMEM8B, TNC, TNFRSF19, TNNT2, TOP6BL, TP53I11, TPM1, TPM4, TRAK2, TRAPPC13, TRMT2B, TRPS1, TSC2, TSEN2, TSFM, TSLIG1, TSNAXIP1, TSPAN17, TSPOAP1, TTI1, TTL, TUBB6, TUT4, TVP23C-CDRT4, TWF1, TYK2, U2AF1L4, UBA52, UBE2L3, UBP1, UBR4, UBXN11, UCKL1, ULK1, UMPS, UNC13B, UPF3A, UQCC1, UROS, USP22, USP28, USP33, USP39, USP47, USP49, USP54, USP8, UXS1, VPS13D, VPS29, VPS54, WASHC2A, WASHC2C, WASHC5, WDR33, WDR82, WRAP73, XIRP1, XPO1, XPO6, XRCC2, XRRA1, YEATS2, ZBED11, ZBED3, ZBTB49, ZC3H11A, ZC3H13, ZC3H18, ZCCHC10, ZDHHC13, ZFAND4, ZFX, ZIK1, ZMYM5, ZNF138, ZNF146, ZNF160, ZNF185, ZNF195, ZNF214, ZNF225, ZNF232, ZNF263, ZNF28, ZNF283, ZNF320, ZNF362, ZNF385A, ZNF43, ZNF44, ZNF442, ZNF484, ZNF493, ZNF517, ZNF530, ZNF544, ZNF589, ZNF595, ZNF613, ZNF618, ZNF678, ZNF691, ZNF711, ZNF75D, ZNF791, ZNF821, ZNF845, ZNF85, ZNG1B, ZSCAN25, ZSCAN32, ZSWIM8

Column: mmc5.xlsx-SE__values_for_heatmap_Plot-geneSymbol
Caption: genes were plotted as heatmaps based on their Z scores (Figure 4E; Figure S8; **Tables S14**)  Table S14. Values for heatmap plot for splicing category SE
Genes (361): AAMDC, ABCB6, ABCC5, ABCD4, ABHD6, ABRAXAS1, ACACB, ACOT9, ADAMTS13, ADAMTS6, ADHFE1, ADIPOR1, ADNP, AKT2, ALKBH2, ALMS1, AMPD2, ANGPT2, ANGPTL4, ANKLE2, AP1B1, AP1G1, AP2M1, ARHGAP23, ARHGAP26, ARHGEF10, ARSA, ASPM, ATG13, ATP11C, ATXN7L2, AVL9, BCAT2, BCL9L, BPTF, BRPF1, BRSK1, BRSK2, C1orf105, C2CD5, CACNA1C, CAMK2G, CANT1, CAPN10, CARF, CARNMT1, CCDC126, CCDC138, CCDC191, CCDC33, CCDC57, CCDC81, CDAN1, CDC42SE1, CDK7, CDKL3, CENPK, CEP57L1, CFAP410, CHD9, CHFR, CLASP1, CLHC1, CLIP1, COP1, COPB2, COQ8B, CPLANE1, CPNE4, CROCC, CUL5, CUL7, CYRIB, DAG1, DCAF10, DCAF6, DCLRE1C, DDR1, DECR2, DENND1B, DENND6B, DEPDC4, DHX30, DLG1, DNAI3, DNAI4, DNAJC6, DPM1, DRC8, DSN1, DST, E2F6, EBPL, ECT2, EHBP1, ELMO2, ELOC, EPB41, ERBB4, ERC2, ERI2, EVI5L, FAM149A, FAM228B, FAM86B2, FGF1, FIRRM, FKTN, FOCAD, FYB2, GALK2, GALNS, GAPVD1, GATAD2A, GNE, GOPC, GPALPP1, GPR155, GRB10, GRK4, GTF2H2C, GTPBP1, GUSB, HM13, HMGN1, HPS5, HSPA12A, IDH3A, IKBKE, INPP5F, INTS14, IQCE, IQCH, JADE2, JMJD1C, KANK4, KATNIP, KCNG1, KCTD17, KDM7A, KIF13A, KIF21A, KLHL8, KRIT1, L3MBTL1, LCN12, LDB3, LETM2, LHFPL1, LMLN, LOC102724594, LRIF1, LYRM1, MAP3K10, MAPDA, MAPK10, MARK3, MBNL2, MDM4, MEAF6, MED12L, MEF2A, METTL26, METTL4, MFSD8, MICU3, MIIP, MIPOL1, MIS18BP1, MON2, MPV17, MRI1, MSRB3, MTCL1, MTHFSD, MTMR12, MYO15B, MYO1B, MYOCD, MZF1, NAA16, NASP, NAV1, NAV2, NBEAL2, NBPF12, NBPF15, NEBL, NEDD4L, NEK7, NENF, NR1H3, OBSCN, OCEL1, OGDH, OGDHL, OGG1, PACRGL, PALM, PARP8, PBRM1, PCDH17, PCDH18, PCDH7, PDPR, PELI3, PHC1, PIP5K1B, PITPNA, PLEKHA8, PLOD2, PNPLA8, POLL, POLM, POLQ, POU6F2, PPFIA1, PPIL3, PPP1R12B, PPP1R3F, PRDM2, PRKAB2, PTER, PYM1, QPRT, R3HDM2, RAB11FIP5, RAB40B, RAB8B, RALYL, RBM12B, RBM38, RBM41, RETSAT, REX1BD, RFESD, RHBDD1, RHNO1, RIMKLB, RO60, RPAIN, RPRD2, RWDD3, RYR2, SCYL3, SEMA6D, SERGEF, SFXN2, SH3YL1, SIPA1L1, SIRAL2, SLC12A7, SLC12A9, SLC30A6, SLC35G1, SLC38A9, SLC39A9, SLC7A2, SLC7A6, SLC9A8, SLFN13, SMG7, SMN2, SOBP, SORBS1, SOX5, SP3, SPRING1, ST3GAL6, STAMBP, STPG1, SULT1A2, SYCP2L, SYNE1, TAFA2, TANC2, TBC1D22B, TCF20, TCF4, TCOF1, TCTN1, TECRL, TENM3, TFPI, THAP6, TKFC, TLE2, TM6SF2, TMCC1, TMEM119, TMEM144, TMEM14B, TMEM218, TMEM259, TMEM263, TMEM51, TMEM8B, TNNT2, TOP6BL, TRMT2B, TRPS1, TSEN2, TSLIG1, TSNAXIP1, TSPOAP1, TUBB6, TVP23C-CDRT4, U2AF1L4, UBA52, UBR4, UCKL1, ULK1, UNC13B, USP47, USP49, USP54, USP8, VPS13D, WASHC2C, WRAP73, XPO1, XRCC2, ZBED3, ZBTB49, ZC3H11A, ZC3H13, ZCCHC10, ZDHHC13, ZFAND4, ZFX, ZMYM5, ZNF138, ZNF146, ZNF160, ZNF214, ZNF225, ZNF232, ZNF263, ZNF28, ZNF283, ZNF320, ZNF362, ZNF43, ZNF44, ZNF442, ZNF484, ZNF493, ZNF517, ZNF530, ZNF544, ZNF589, ZNF595, ZNF613, ZNF618, ZNF678, ZNF691, ZNF711, ZNF75D, ZNF845, ZNF85, ZSCAN25
